Paper: PMC9354780
Source: Rummagene, which extracts columns of genes from supplementary tables. Genes are given as human symbols even where the study used another organism, and not in the table's order.

Column: fmicb-13-936272.nxml--Name
Caption: clones were sequenced and gave rise to the dominant epitope candidates (SP1 to SP8) (**Table 4**)  The sequence of epitope peptide candidatesaSP1SP2SP3SP4SP5SP6SP7SP8
Genes (8): SP1 SP2 SP3 SP4 SP5 SP6 SP7 SP8
